Paper: PMC3359678
Source: Rummagene, which extracts columns of genes from supplementary tables. Genes are given as human symbols even where the study used another organism, and not in the table's order.

Column: CDI2012-173029.nxml--Unnamed_1
Caption: cycle regulation in Ido1+ and Ido1− cells, the cell cycle genes expressions were investigated (**Table 2**)  Ido1 and the cell cycle genes expression in mouse breast tumor cellsCAMK2aGPR132ITGB1PPP2r3aPPP3caSKP2DNAJC2MKI67MRE11aMSH2PCNARAD17RAD51BRCA2CCNA1CCNB1CDC25aNEK2NPM2PRM1RAD21SMC1aSTAG1CHEK1CDK5rap1CDKN1a(p21)CDKN1b(p27)CDKN2a(p16)CASP3DDIT3DSTHUS1INHAMACF1NOTCH2PKD1PMP22SFNABL1ATMBRCA1CCNCPBL1E2F3TRP63(p63)
Genes (33): RAD21, CCNA1, NEK2, DNAJC2, E2F3, NPM2, PKD1, SFN, DST, BRCA1, BRCA2, GPR132, PRM1, RAD51, ATM, CHEK1, HUS1, ABL1, ITGB1, MACF1, DDIT3, PMP22, SKP2, CCNB1, NOTCH2, STAG1, INHA, PCNA, CASP3, MKI67, MSH2, RAD17, CCNC
